Paper: PMC7048847
Gene lists read by software from the paper's tables and supplementary files (Rummagene). Names were converted to human gene symbols, whatever the organism studied; row order is not kept.

Column: 41598_2020_60656_MOESM2_ESM.xlsx-Table_S4-Table_S4_Summary_of_mRNA_expression_of_14_DNA_repair_and_DDR_proteins_in_non-malignant_and_matched_tumor_tissues_from_6_cancer_types
Caption: Supplementary Information 2
Genes (9): APEX1 APEX2 ATM ATR BRCA1 BRCA2 PARP1 PCNA XRCC1
